Paper: PMC10683585
Gene lists read by software from the paper's tables and supplementary files (Rummagene). Names were converted to human gene symbols, whatever the organism studied; row order is not kept.

Column: aging-15-205157-s002.xlsx-Sheet1-Supplementary_Table_1_The_gene_list_of_HRGs
Caption: 200 hypoxia-related genes (HRGs) from the Molecular Signature Database (MSigDB) (https://www.gsea-msigdb.org/gsea/) (details provided in **Supplementary Table 1**)
Genes (200): ACKR3, ADM, ADORA2B, AK4, AKAP12, ALDOA, ALDOB, ALDOC, AMPD3, ANGPTL4, ANKZF1, ANXA2, ATF3, ATP7A, B3GALT6, B4GALNT2, BCAN, BCL2, BGN, BHLHE40, BNIP3L, BRS3, BTG1, CA12, CASP6, CAV1, CAVIN1, CAVIN3, CCN1, CCN2, CCN5, CCNG2, CDKN1A, CDKN1B, CDKN1C, CHST2, CHST3, CITED2, COL5A1, CP, CSRP2, CXCR4, DCN, DDIT3, DDIT4, DPYSL4, DTNA, DUSP1, EDN2, EFNA1, EFNA3, EGFR, ENO1, ENO2, ENO3, ERO1A, ERRFI1, ETS1, EXT1, F3, FAM162A, FBP1, FOS, FOSL2, FOXO3, GAA, GALK1, GAPDH, GAPDHS, GBE1, GCK, GCNT2, GLRX, GPC1, GPC3, GPC4, GPI, GRHPR, GYS1, HACL2, HAS1, HDLBP, HEXA, HK1, HK2, HMOX1, HOXB9, HS3ST1, HSPA5, IDS, IER3, IGFBP1, IGFBP3, IL6, INHA, IRS2, ISG20, JMJD6, JUN, KDELR3, KDM3A, KIF5A, KLF6, KLF7, KLHL24, LALBA, LARGE1, LDHA, LDHC, LOX, LXN, MAFF, MAP3K1, MIF, MT1E, MT2A, MXI1, MYH9, NAGK, NCAN, NDRG1, NDST1, NDST2, NEDD4L, NFIL3, NOCT, NR3C1, P4HA1, P4HA2, PAM, PCK1, PDGFB, PDK1, PDK3, PFKFB3, PFKL, PFKP, PGAM2, PGF, PGK1, PGM1, PGM2, PHKG1, PIM1, PKLR, PKP1, PLAC8, PLAUR, PLIN2, PNRC1, PPARGC1A, PPFIA4, PPP1R15A, PPP1R3C, PRDX5, PRKCA, PYGM, RBPJ, RORA, RRAGD, S100A4, SAP30, SCARB1, SDC2, SDC3, SDC4, SELENBP1, SERPINE1, SIAH2, SLC25A1, SLC2A1, SLC2A3, SLC2A5, SLC37A4, SLC6A6, SRPX, STBD1, STC1, STC2, SULT2B1, TES, TGFB3, TGFBI, TGM2, TIPARP, TKTL1, TMEM45A, TNFAIP3, TPBG, TPD52, TPI1, TPST2, UGP2, VEGFA, VHL, VLDLR, WSB1, XPNPEP1, ZFP36, ZNF292
